Paper: PMC12686428 (part 4 of 10)
Source: Rummagene, which extracts columns of genes from supplementary tables. Genes are given as human symbols even where the study used another organism, and not in the table's order.

Column: 12276_2025_1573_MOESM2_ESM.xls-Supplementary_Table_13-Unnamed_18
Genes (259): A2M, ABL2, ADM, AKAP12, AKR1B1, AKR1C1, APCDD1, APLP2, ARID5A, ARID5B, ATF3, ATP2A2, BASP1, BDKRB2, BHLHE40, BTG2, C11orf96, C1R, C1S, C3, CAV1, CCDC71L, CCDC80, CCL2, CCND2, CD55, CD63, CD81, CDKN1A, CEBPB, CEBPD, CELF2, CES1, CFD, CFH, CHMP1B, CLU, CREB5, CREG1, CRIP1, CRLF1, CRYAB, CXCL1, CXCL2, CXCL8, CYBRD1, DAB2, DCN, DDAH2, DIO2, DNAJA1, DNAJB1, DPYSL2, DST, DUSP1, ECM1, EFEMP1, EGR1, EGR2, EGR3, EIF4A3, EIF4E, EMP1, EMP3, F2R, FABP3, FAM20C, FBLN2, FBLN5, FBN1, FHL1, FILIP1L, FNDC4, FOS, FOSB, FOSL1, FOSL2, FST, FSTL1, FTH1, FTL, FXYD1, GADD45A, GADD45B, GEM, GLA, GLIS3, GLRX, GLT8D2, GPC3, GPRC5A, GPX3, GREM1, GSN, GSTP1, GYPC, H3-3B, H4C3, HMOX1, HSP90AA1, HSPA1A, HSPA1B, HSPB1, HSPB8, ICAM1, ID1, IDS, IER2, IER3, IGF1, IGFBP5, IGFBP6, IL6, JUND, KDM6B, KLF2, KLF4, KPNA2, KRT10, KRT14, KRT17, KRT5, KRT6A, KRT6B, KRT75, LAMA2, LEPR, LGALS3, LIMCH1, LITAF, LMNA, LRP1, LTBP2, LTBP4, MAFF, MAP3K8, MCL1, MEDAG, MFAP5, MGP, MGST1, MME, MT-CO3, MYADM, NAF1, NAMPT, NCOA7, NEFL, NFATC1, NFATC2, NFIB, NFIL3, NFIX, NFKB1, NFKBIA, NFKBIZ, NINJ1, NR4A1, NR4A2, NR4A3, NTM, NTN4, NTRK2, NUCB2, NUPR1, OSBPL8, OSR2, PAPPA, PBX1, PDLIM3, PEA15, PERP, PHACTR2, PHLDA1, PHLDA2, PHLDB1, PIM1, PIM3, PLAC9, PLPP1, PLPP3, PLTP, PNRC1, PPP1R15A, PRNP, PROS1, PRRX2, PTGES, PTGS2, PTMA, RAI2, RDH10, REL, RGCC, RGS2, RHOB, RHOBTB3, RND3, RORA, RRAD, RSRP1, S100A2, S100A6, SELENOK, SEMA3B, SEMA3C, SERPINE2, SERPINF1, SERPING1, SERTAD1, SFRP1, SLC25A37, SLC2A3, SLC3A2, SOD2, SOD3, SOX9, SPTBN1, SQSTM1, SRPX, STC1, STEAP1, STEAP2, TANK, TCF4, TCIM, TENT5A, TGFBR3, TGIF1, THBS1, TIMP1, TMEM176A, TMEM176B, TNFAIP2, TNFAIP3, TNFAIP6, TNFRSF12A, TNFSF13B, TOB1, TP53INP2, TPPP3, TRIB1, TSHZ2, TUBB2A, TWIST1, TWIST2, TXN, UBC, UBE2S, UGCG, UGP2, VEGFA, VGLL3, WIPI1, WNT5A, WTAP, XBP1, ZFP36, ZNF331

Column: 12276_2025_1573_MOESM2_ESM.xls-Supplementary_Table_13-Unnamed_19
Genes (279): ABCC9, ACTA2, ACVRL1, ADAM12, ADAMTS1, ADAMTS4, ADAMTS9, ADGRF5, ADGRL2, ADIRF, ANGPT2, ANKRD12, ANKRD28, ANTXR2, ANXA6, APOLD1, ARHGAP15, ARHGAP24, ARHGAP29, ARHGDIB, ARHGEF12, ARID5A, ARL6IP1, ARLN, ASAH1, ASAP2, AXL, B2M, BATF3, BCAM, BST2, C1QTNF1, C2, C2CD2, CACNB1, CALD1, CAMK1, CAV1, CAVIN1, CAVIN3, CBFA2T3, CC2D2A, CCDC102B, CCND1, CD248, CD36, CD59, CDH13, CDH6, CDKL5, CDKN1A, CEBPD, CHCHD10, CHN1, CKM, CNN3, COL14A1, COL18A1, COL4A1, COL4A2, COL5A3, COX20, COX4I2, COX7A1, COXFA4L2, CPM, CREB3L2, CRIP1, CRIP2, CRISPLD2, CSPG4, CSRP2, CTSL, CYGB, CYP26B1, DDIT3, DKK3, DLC1, DLX5, DNAJC27, DSTN, DYNLRB1, EBF1, EDNRA, EDNRB, EFHD1, EGFL6, EGFLAM, ENPEP, ENTPD1, EPAS1, EPS8, ESAM, ESF1, FAM133B, FAM13C, FARP1, FILIP1L, FJX1, FKBP5, GBP2, GEM, GJA4, GJC1, GMFG, GNG11, GOLGB1, GPR4, GPX3, GUCY1A1, GUCY1A2, GUCY1B1, H1-0, H2AZ1, HES4, HES5, HEY2, HIF1A, HLA-A, HLA-E, HLA-F, HLX, HMGN2, HOPX, HSPB2, ID3, ID4, IFI27, IFI44L, IFI6, IFIT3, IFITM2, IFITM3, IGFBP2, IGFBP7, INTS6, ISG15, ISYNA1, ITGA1, ITGAV, ITGB1, ITM2C, JAG1, JUNB, KCNE4, KCNJ8, KMT2E, KRT18, LAMA4, LAMC1, LBH, LGALS3BP, LGMN, LHFPL6, LPP, LRRC32, LRRC8A, LTBR, LURAP1L, LYPD1, MAFF, MAP1B, MAP1LC3A, MAP2, MAP3K7CL, MARCKSL1, MCAM, MEF2C, MFGE8, MOCS1, MX2, MYC, MYL9, MYLK, NDRG2, NECTIN2, NES, NEURL1B, NEXN, NFASC, NID1, NOTCH3, NR2F2, NRP1, NSRP1, NUDT4, OAZ2, OLFML2A, PAG1, PARM1, PBLD, PDGFA, PDGFRB, PDK4, PDLIM1, PDLIM3, PEAR1, PGF, PHLDA1, PHLDA3, PHYHD1, PKIG, PLEKHO1, PLPP1, PLXDC1, PPP1R12B, PPP1R14A, PROCR, PROSER3, PRXL2A, PTGIR, PTMA, PTP4A3, PTPRG, RAB13, RAMP1, RASD1, RASGRP2, RBPMS, RCAN2, RCSD1, RERG, RGS4, RGS5, RHOB, RPS6KA5, RTL8B, SCIN, SDSL, SEMA4C, SEMA5A, SENP3, SEPHS2, SEPTIN4, SERPINI1, SLC2A3, SMIM10, SMOC2, SOCS3, SOD3, SOX13, SPARCL1, SPRY1, SPTBN1, SRGAP1, STEAP4, SYDE1, SYNPO2, SYTL2, TAGLN, TBX2, TFPI, TGFB1I1, THOC2, THY1, TINAGL1, TLE1, TMEM204, TNFRSF21, TNS2, TNS3, TOB1, TPM1, TPM2, TPPP3, TRNP1, TSPAN12, TSPAN5, TUBA1B, UACA, USP13, VAMP5, VASN, WFDC1, YPEL5, YWHAH, ZC3H13, ZEB2, ZFHX3

Column: 12276_2025_1573_MOESM2_ESM.xls-Supplementary_Table_13-Unnamed_20
Genes (179): ACTB, ADAM12, ADAM19, ADAMTS2, AKR1B1, ALDH2, ANPEP, ANXA2, ANXA5, ANXA6, APOL1, AQP1, ARID5A, ARL4C, BASP1, BMP2, BPGM, BST2, C12orf75, CALD1, CCL2, CD248, CD82, CEP57L1, CHMP1B, CHPF2, COL15A1, COL1A1, COL3A1, COL5A1, COL5A2, COL5A3, COL6A1, COL6A2, COL6A3, COL7A1, CRABP2, CREB3L2, CTHRC1, CXCL1, CXCL3, CXCL8, DIXDC1, DNAJA1, EIF5A, EMILIN1, ENO1, EVA1A, F2R, F3, FARP1, FKBP11, FN1, FSTL1, FTH1, GAPDH, GBP1, GCNT1, GLIPR2, GLIS3, GNAI2, GOLM1, GPM6B, GREM1, GUCY1A1, H1-0, HES4, HIF1A, HILPDA, HLA-A, HLA-B, HLA-C, HSPA1B, HSPA5, HSPH1, HTRA3, IFI27, IFI44L, IFI6, IFIT1, IFIT3, IFITM1, IGFBP3, IL11, IL24, IL32, IL6, INHBA, IRF7, ISG15, ISLR, ITGA5, ITGAV, KLF6, LAMA4, LGALS1, LGMN, LOXL1, LOXL2, LY6E, MAGEH1, MEST, METRNL, MFAP2, MFAP5, MME, MMP1, MMP11, MMP14, MT-CO2, MX1, MX2, NES, NIBAN2, NOX4, NREP, NTM, OAS1, PAPPA, PDLIM4, PFN1, PHLDA3, PKM, PLAT, PLAU, PLXNC1, PMEPA1, POSTN, PRRX2, PTGES, PTK7, PXDN, RARRES2, RIN2, RORA, S100A11, S100A16, S100A6, SAT1, SCG5, SCX, SEC23A, SELENOM, SERINC2, SERPINE1, SERPINH1, SGK1, SPON2, STC2, STEAP1, SUGCT, SULF1, TAFA5, TAGLN, TCTN3, TGFBI, TGM2, TIMP2, TMEM158, TMEM45A, TMSB10, TNC, TNFAIP6, TNFRSF12A, TPM1, TPM2, TRIOBP, TUBA1A, TUBA1C, TWIST2, TYMP, VCAN, WARS1, WDFY1, WIPI1, WNT5A, XAF1, ZFAND2A, ZMPSTE24

Column: 12276_2025_1573_MOESM2_ESM.xls-Supplementary_Table_13-Unnamed_21
Genes (220): ACOT7, ADM, ADRB2, AHNAK2, ALDH3A1, ANKRD50, ANXA3, APOBEC3D, APOC1, APOE, ARL4D, ATP1B1, ATP1B3, B3GNT3, BARX2, BEX2, BIK, BMP2, C19orf33, C1orf56, CA2, CA9, CALML3, CD109, CD44, CDC20, CDCA5, CDH1, CDH3, CDK6, CDKN1C, CDT1, CENPM, CENPW, CHI3L1, CKAP5, CKMT1B, CKS1B, CLCA2, CLDN7, COL17A1, CPA4, CSTA, CTNND1, CXADR, CXCL1, CXCL3, CYB561D1, CYB5D1, DAAM1, DDR1, DES, DHCR24, DSC3, DSG2, DSG3, E2F7, EFNA1, EFNB1, EGLN3, EHF, EIF4EBP1, ELF3, ENO1, EPCAM, ERO1A, EZR, FABP4, FABP5, FAM216A, FECH, FERMT1, FGFBP1, FLRT3, FSCN1, FXYD3, GAPDH, GBP6, GJB2, GJB6, GLTP, GPC3, GPR143, GSTP1, H1-2, HCAR2, HMGA1, HMGB1, IFI27, IFI6, INTS13, IRF6, IRX3, ITGA2, ITGA6, ITGB4, ITGB6, JSRP1, JUP, KANK1, KIAA0753, KIF20B, KIF21A, KLC3, KLF5, KLK8, KRT14, KRT15, KRT16, KRT17, KRT19, KRT31, KRT5, KRT6A, KRT6B, KRT6C, KRT8, LAD1, LAMA3, LAMB3, LAMC2, LARGE2, LDHA, LGALS7B, LRATD2, LY6D, LY6K, LYPD3, MAD2L1, MAGEH1, MEST, MFSD8, MYBL2, NDFIP2, NDRG1, NECTIN1, NEFL, NELL2, NPW, NRCAM, NRG1, NSG1, OCIAD2, ODC1, OVOL1, P3H2, PABPC1, PBXIP1, PCDH7, PCNA, PERP, PITX1, PKM, PKP3, PLPP2, PNP, POPDC3, PPP1R14B, PRKDC, PRNP, PROM2, PRPF6, PRSS8, PTHLH, PTPN14, PYGB, RAB38, RBP1, RHOBTB3, RPL35, RPLP1, RPS29, RRAD, S100A11, S100A14, S100A16, S100A2, S100B, SACK1A, SAT1, SCD, SDR16C5, SEPSECS, SERINC2, SERPINB5, SFN, SLC2A1, SLC38A1, SLC7A8, SLCO4A1, SOX15, SOX6, SOX9, SPINT1, SPINT2, ST14, SYNGR2, TBX1, TEDC2, TFRC, TIMP1, TMSB10, TNNT1, TNS4, TP63, TP73, TRIM29, TSGA10, TSTD1, TUBA1A, TUBA4A, TUBB2A, TUBB2B, TXNDC17, UPP1, ZBED2, ZCWPW1, ZNF436, ZNF490, ZWINT

Column: 12276_2025_1573_MOESM2_ESM.xls-Supplementary_Table_13-Unnamed_22
Genes (589): ABRACL, ACTA2, ACTB, ACTN1, ACTN4, ACTR2, ACTR3, ADAM12, ADAM19, ADAMTS12, ADAMTS2, ADAR, AEBP1, AFAP1, ALDH1A3, ALDOA, ANAPC11, ANGPTL2, ANKH, ANKRD28, ANTXR1, AP2M1, AP2S1, APOE, ARCN1, AREG, ARF4, ARHGAP1, ARL4C, ARLN, ARPC1B, ARPC2, ARPC3, ARPC4, ASPN, ATOX1, ATP2A2, ATP6V1G1, B2M, BAG3, BASP1, BAX, BBLN, BCAR1, BCAT1, BGN, BMP1, BPGM, BST2, C11orf96, C12orf75, C19orf53, C1QTNF6, C1orf122, CA12, CALD1, CALR, CALU, CANX, CAP1, CAPZB, CBX3, CCL19, CCL5, CCT6A, CD276, CD63, CD9, CD99, CDC42, CDC42EP3, CDK2AP1, CERCAM, CFL1, CHCHD10, CHD4, CHI3L1, CHN1, CHST11, CHSY1, CILP, CILP2, CISD1, CISD2, CKAP4, CLEC11A, CLIC1, CLTC, CLU, CMTM3, CNN1, CNN3, COL10A1, COL11A1, COL12A1, COL15A1, COL16A1, COL18A1, COL1A1, COL1A2, COL3A1, COL4A1, COL4A2, COL5A1, COL5A2, COL5A3, COL6A1, COL6A3, COL7A1, COL8A1, COL8A2, COLGALT1, COMP, COTL1, COX5A, COXFA4, CPXM1, CRABP2, CREB3L1, CTDNEP1, CTHRC1, CTNNB1, CTSA, CTSB, CTSK, CTSZ, CYP1B1, DAP, DAZAP2, DBI, DCBLD2, DDIT4, DIO2, DNAJB1, DNAJC15, DPYSL3, DSG2, DYNLT1, DYRK2, EDIL3, EEF1B2, EEF1D, EEF2, EGFL6, EGLN3, EGR2, EGR3, EIF3H, EIF4E2, EIF4EBP1, EIF5A, EMILIN1, ENAH, ENC1, ENO1, ENTPD1, EPS8, EPSTI1, ETS1, EVA1A, EVA1B, EVI2A, F2R, FADS1, FAM114A1, FAM20A, FAM20C, FAP, FARP1, FAT1, FBXO32, FHL2, FHL3, FKBP10, FKBP11, FKBP1A, FKBP9, FLNA, FLOT1, FMO1, FN1, FNDC1, FNDC3B, FOXP1, FRMD6, FSCN1, FTH1, FXYD5, GALNT1, GAPDH, GBP1, GBP2, GDI2, GEM, GGCT, GGT5, GJA1, GJB2, GLIPR1, GNAI2, GNAS, GNB1, GOLGB1, GOLM1, GPC1, GPC6, GPR68, GPX1, GPX7, GPX8, GREM1, GSTO1, GTF3C6, GUK1, HAPLN3, HCFC1R1, HDLBP, HES1, HIF1A, HILPDA, HLA-A, HLA-B, HLA-C, HLA-F, HMGB1, HOPX, HSP90AA1, HSP90AB1, HSP90B1, HSPA1A, HSPA1B, HSPA5, HSPA6, HSPA8, HSPB1, HSPD1, HSPG2, HSPH1, HTRA1, HTRA3, ID1, IFI16, IFI44L, IFI6, IFIT3, IFITM1, IFITM3, IGF1, IGFBP2, IGFBP3, IGFBP4, IKBIP, IL1R1, IL32, IL7R, INAFM1, INHBA, IRAG1, ISG15, ISLR, ISM1, ITGA11, ITGA5, ITGAV, ITGB1, ITGB5, ITGBL1, ITM2C, ITPRIPL2, JTB, KDELR2, KDELR3, KIAA1217, KIF26B, KRT18, LAMB1, LAMP5, LAP3, LAYN, LEF1, LGALS1, LGALS9, LMO7, LMOD1, LOX, LOXL1, LOXL2, LPP, LRRC15, LRRC32, LSM7, LTBP1, LXN, LY6E, MAGED1, MAP1B, MAP4K4, MARCKS, MARCKSL1, MARVELD1, MDK, MFAP2, MICAL2, MIF, MLEC, MMD, MMP1, MMP11, MMP14, MMP2, MRPL51, MSRB3, MXRA5, MXRA8, MYH11, MYH9, MYL12A, MYL6, MYL9, MYLK, NAA10, NBL1, NDUFB2, NDUFS5, NEK6, NET1, NICOL1, NID2, NME1, NME2, NNMT, NOP10, NOTCH3, NRBP1, NREP, NTM, NUAK1, NXN, OLFML2B, OSBPL8, OST4, OSTC, P3H1, P3H4, P4HA1, P4HA3, P4HB, PABPC1, PARP14, PARVA, PCDH7, PCOLCE, PDGFC, PDGFRB, PDLIM4, PDLIM5, PDLIM7, PDPN, PERP, PFN1, PGAM1, PGK1, PHC2, PHLDA1, PHLDA2, PHLDA3, PHPT1, PKM, PLAU, PLEKHO1, PLIN2, PLIN3, PLK2, PLN, PLOD1, PLOD2, PLXDC1, PMEPA1, PODNL1, POMP, POSTN, PPIB, PPIC, PPP1CC, PPP1R14B, PRAF2, PRDM1, PRDX4, PRELID1, PRRX1, PRSS23, PSMA7, PSMB3, PSMB8, PSMB9, PSMD7, PSMD8, PSME2, PTBP3, PTEN, PTGFRN, PTK7, PTMA, PTN, PTP4A1, PTP4A2, PTPRE, PTS, PTTG1IP, PXDN, PYCR1, RAB13, RAB31, RABAC1, RAI14, RAMP1, RCN1, RCN3, REEP3, RGS16, RGS4, RHOBTB3, RHOC, RIN2, RNF7, RPL10A, RPL12, RPL13, RPL15, RPL18, RPL18A, RPL19, RPL23, RPL27, RPL27A, RPL28, RPL29, RPL36A, RPL37, RPL37A, RPL4, RPL5, RPL7A, RPL8, RPLP0, RPLP1, RPS11, RPS14, RPS18, RPS19, RPS2, RPS24, RPS27L, RPS29, RPS3, RPS4X, RPS5, RPS6, RPS7, RPS8, RRBP1, RUNX1, RUNX2, S100A11, S100A16, SCARA3, SDC1, SDC2, SEC13, SEC24D, SEC31A, SEC61A1, SEC61B, SEC61G, SELENOM, SERF2, SERINC2, SERPINE1, SERPINE2, SERPINH1, SET, SEZ6L2, SF3B5, SGK1, SH3BGRL3, SH3GLB1, SH3PXD2A, SH3PXD2B, SHC1, SLC12A8, SLC16A3, SLC25A5, SLC25A6, SLC39A14, SMARCC1, SMC4, SMIM3, SMYD3, SNAI2, SNF8, SNRPB, SNRPD2, SOX4, SPARC, SPATS2, SPATS2L, SPECC1, SPHK1, SPON2, SPP1, SSR3, STAT1, STAT2, STEAP1, STK17A, STMN1, SUGCT, SULF1, SULF2, SURF4, SVIL, SYTL2, TAGLN, TAP1, TAPBP, TAX1BP3, TDO2, TENM4, TES, TGFB1, TGFB1I1, TGFB3, TGFBI, THBS2, THY1, TIMP1, TIMP2, TM4SF1, TMED3, TMED9, TMEM158, TMEM167A, TMEM208, TMEM45A, TMEM54, TMSB10, TNC, TNFAIP3, TNFAIP6, TNFSF10, TNS3, TPBG, TPI1, TPM1, TPM2, TPM4, TPT1, TSPAN5, TTC19, TTC3, TUBA1B, TUBA1C, TUBB, TUSC3, TWIST1, TXNDC17, TYMP, UBB, UBE2L6, UGCG, UNC5B, UQCRH, UQCRQ, VCAM1, VCAN, VCL, VDR, VKORC1, VMP1, WDR1, WIPF1, WNT5A, WWTR1, XAF1, YBX1, YIF1A, YWHAB, ZEB1, ZNHIT1

Column: 12276_2025_1573_MOESM2_ESM.xls-Supplementary_Table_13-Unnamed_23
Genes (445): ABCA10, ABCA8, ABCA9, ABCC9, ABHD14A, ABI3BP, ABLIM1, ACKR3, ACKR4, ACVRL1, ADAM33, ADAMTS1, ADAMTS4, ADAMTS5, ADAMTSL3, ADAMTSL4, ADCY3, ADD3, ADH1B, ADI1, ADIRF, AHNAK, AHNAK2, AKAP12, AKR1C1, AKR1C2, AKR1C3, ALDH1A1, ALDH1A2, ALDH2, AMD1, ANGPTL1, ANGPTL5, ANK2, ANXA2, ANXA4, AOX1, APOD, APP, ARHGAP21, ARL5B, ATP1B3, BCHE, BICC1, BIN1, BLVRB, BOC, BRD2, BST1, BTG2, C16orf89, C17orf58, C1QTNF3, C1R, C1orf21, C3, C7, CADM3, CALHM2, CBR3, CCDC80, CCND2, CCNL1, CD248, CD34, CD55, CD74, CDKN1A, CEBPD, CFD, CHD1, CHRDL1, CLDN11, CLEC3B, CLTB, CLU, CNTFR, CNTN4, COL14A1, CPE, CPQ, CPVL, CPXM2, CRABP2, CREB5, CREM, CRIP1, CRISPLD2, CRYAB, CRYL1, CSF1, CSRNP1, CST3, CSTB, CTSF, CTSH, CXCL14, CXCL2, CXCL3, CXCL8, CYB5D1, CYBRD1, CYCS, DBN1, DCLK1, DCN, DDAH2, DDR2, DDX21, DDX3Y, DEPTOR, DHRS3, DNAJA1, DNAJB1, DPT, DYNLL1, EBF1, ECM2, EEF1A1, EFEMP1, EGR1, EID1, EIF1, EIF1B, EIF4A1, EIF4A3, ELL2, EMILIN2, EML1, EMP1, EMP3, EPHA3, ERRFI1, ESR1, F10, F3, FAIM2, FAM107A, FAM133B, FAM180B, FAM3C, FAM43A, FBLN1, FBLN2, FBN1, FCGRT, FGF9, FGFR1, FGL2, FKBP8, FLRT2, FOS, FOSB, FST, FSTL1, FTL, FUS, FXYD1, FYN, GABARAPL1, GALNT15, GAS1, GAS6, GAS7, GATA6, GFPT2, GFRA1, GLUL, GNG11, GPNMB, GPRC5A, GSN, GSTM3, GSTM5, HAS1, HEXIM1, HIGD1A, HLA-DPA1, HLA-DPB1, HLA-DRB1, HMOX1, HNRNPU, HSPB6, HSPB8, HSPE1, ID2, ID3, ID4, IER2, IER3, IFI27, IFRD1, IGF1, IGF2, IGFBP4, IGFBP5, IGFBP6, IGFBP7, IL18, IL33, IL6, INSIG1, INTS6, IRF1, ITM2A, ITM2B, JAM2, JUN, JUNB, JUND, KCNE4, KDM6B, KLF2, KLF4, KLF9, LAMA2, LDAF1, LEPR, LGALS3, LHFPL6, LMO3, LRRC17, LRRN4CL, LSP1, LTBP4, LTC4S, MAFF, MAP1A, MAP1B, MAT2A, MATN2, MBNL1, MBP, MEDAG, METRNL, MFAP5, MGP, MGST1, MIDN, MMP23B, MN1, MSX1, MT1A, MT1G, MT1M, MT2A, MTUS1, MXRA7, MYC, MYOC, NAMPT, NCOA1, NDRG1, NEGR1, NENF, NFE2L2, NFIA, NFIB, NFIL3, NFIX, NFKB1, NFKBIZ, NOVA1, NPDC1, NPR1, NPY1R, NQO1, NR3C1, NR4A1, NR4A2, NR4A3, NT5E, NTN4, NTRK2, NUCB2, NUPR1, OAF, OGN, OMD, OSR1, OSR2, PALM, PAM, PAMR1, PARVB, PBX1, PCDH9, PCF11, PCOLCE2, PCYOX1, PDGFRL, PDK4, PDLIM4, PGF, PHGDH, PI16, PID1, PIGT, PIK3R1, PIM1, PLA2G2A, PLAC9, PLAT, PLBD1, PLK2, PLPP3, PLTP, PNRC1, PODN, POLR2L, PPL, PPP1R15A, PPP1R15B, PRDX1, PROCR, PROS1, PRRX1, PTGFR, PTGIS, PTHLH, PXDC1, RAMP2, RARG, RARRES1, RBBP6, RBP1, RDH10, RECK, REL, REXO2, RGMA, RGS10, RGS2, RHOU, RNH1, ROBO3, RPL10, RPL21, RPL23A, RPL32, RPL34, RPL41, RPL7, RPS13, RPS25, RPS27, RPS28, RPS4Y1, RSPO3, RTN4, S100A10, S100A13, S100A4, S100A6, SASH1, SCARA5, SCGB1A1, SCN1B, SCPEP1, SDCBP, SELENBP1, SELENOP, SELENOW, SEMA3B, SEMA3C, SEMA3D, SEMA4A, SERPINF1, SERTAD1, SESTD1, SFRP1, SFRP2, SFRP4, SFTPC, SH3BGRL3, SH3BP5, SLC19A2, SLC25A4, SLC25A44, SLC2A3, SLPI, SMARCA2, SMDT1, SMIM14, SMIM19, SMOC2, SNCG, SNX3, SOCS3, SOD2, SOD3, SPARCL1, SPOCK1, SPSB1, SPTAN1, SPTBN1, SRPX, SSPN, TCEAL7, TCN2, TFPI, TFPI2, TGFBR2, THBD, THSD4, TIMP2, TIPARP, TMEM106C, TMOD1, TNFAIP2, TNFSF14, TNNT3, TNXB, TOMM7, TPPP3, TPST1, TSC22D2, TSHZ2, TSKU, TSPAN8, TWIST2, TXN, TXNIP, TXNRD1, UAP1, UBE2S, UCHL1, UGDH, VAT1, VEGFA, VEGFB, VIT, WNT2B, XBP1, YBX3, YME1L1, ZC3H12A, ZC3HAV1, ZFAND5, ZFP36, ZFP36L2, ZFYVE21, ZNF331, ZNF385A, ZNF503

Column: 12276_2025_1573_MOESM2_ESM.xls-Supplementary_Table_13-Unnamed_24
Genes (623): A2M, AAMDC, AASS, ABCA6, ABI3BP, ACADVL, ACP5, ACSL3, ACTG1, ADAM9, ADAMTS8, ADAMTSL2, ADARB1, ADGRD1, ADGRE5, ADH1B, ADH5, ADM, AGTR1, AHI1, AIG1, AKAP13, AKAP9, AKIRIN2, AKR1B1, ALDH1A1, ALDH2, ALDH6A1, ALG2, AMOTL2, ANG, ANGPT1, ANGPTL4, ANKRD10, ANO1, ANO6, ANXA1, ANXA6, AOC3, APLP2, APOC1, AQP1, AQP3, ARGLU1, ARHGAP20, ARHGAP6, ARID5A, ARID5B, ARL4D, ARL6IP5, ARPC5, ARSI, ARVCF, ASPA, ATP6AP1, ATP6V0B, ATP6V0C, ATP6V1B2, B4GAT1, BAG2, BAMBI, BCAP31, BCAS3, BMP4, BMP5, BMPER, BNIP3, BOK, BSDC1, BTG1, BTG2, C1QA, C1QB, C1QC, C1QTNF2, C1QTNF7, C1orf198, CA3, CAB39L, CACNA1D, CACUL1, CADM1, CALCOCO2, CALM2, CAMK2N1, CARD16, CARHSP1, CASP1, CASS4, CAT, CAV1, CAV2, CCBE1, CCDC102B, CCDC47, CCL18, CCL2, CD14, CD302, CD36, CD4, CD44, CD46, CD52, CD81, CD82, CDC42EP1, CDH11, CDH13, CDO1, CDS2, CEBPB, CEBPD, CELF2, CERS2, CES1, CFAP20, CFLAR, CH25H, CHIC2, CHPT1, CITED2, CITED4, CKB, CMKLR1, CNBP, CNN2, COL13A1, COL21A1, COL6A5, COL6A6, COMT, CORO1C, CRIM1, CRIP2, CRYBG3, CSNK1A1, CSRP1, CSRP2, CSTA, CTNNAL1, CTSC, CYB561A3, CYB5A, CYB5R1, CYP20A1, CYP27A1, CYP3A5, CYP4B1, CYP7B1, DAAM1, DDRGK1, DDX17, DDX5, DEGS1, DHRS3, DHRS7B, DKK3, DLC1, DMPK, DNAJC3, DNPEP, DOCK4, DOCK6, DPYSL2, DST, DUSP1, DUSP6, DYNC2LI1, ECHDC2, ECHDC3, EDNRA, EEF1G, EFCC1, EFHC1, EHD1, ELMO1, ELN, EMID1, EMILIN1, EMP2, ENG, ENPEP, ENPP2, EOGT, EPHX1, EPM2AIP1, ETS2, ETV1, EZR, F11R, F2R, FABP4, FAM76A, FAS, FAT3, FAXDC2, FBLN5, FBP1, FEZ1, FGFR4, FHL1, FHOD1, FIBIN, FILIP1, FILIP1L, FMO2, FMO3, FN1, FOS, FOXF2, FOXO3, FRAS1, FRMD4B, FRZB, FSTL3, FXYD1, FXYD6, G0S2, GABARAP, GABPB2, GADD45B, GALM, GDF10, GFOD1, GJA5, GNAI1, GPC3, GPM6B, GPRC5C, GPSM1, GPX3, GRIA1, GRINA, GSTK1, GYPC, HADHB, HBB, HBEGF, HELZ, HEYL, HGF, HIF3A, HIVEP3, HLA-DRA, HMCN1, HMGB2, HMGN2, HMGN3, HNRNPLL, HSD11B1, HSD11B2, HSD17B12, HSPA2, HSPB2, ICAM1, IFI30, IFNGR1, IFT57, IGF2BP2, IGSF10, IL15RA, IL16, IL6ST, INMT, INSR, IP6K2, IRS2, ITGA1, ITGA2, ITGA8, ITIH5, ITPR1, JKAMP, KANK3, KANK4, KAZN, KCNJ8, KCNK6, KCNS3, KIAA0040, KIF5B, KIFC3, KITLG, KLF10, KLF6, KLHL42, LAMA4, LAMC1, LAPTM4A, LBH, LCLAT1, LEFTY2, LGMN, LIFR, LIMCH1, LIMS1, LIPA, LITAF, LMBRD1, LMCD1, LMNA, LPAR6, LPL, LRRFIP2, LRRN3, LSAMP, LTBP2, LTBP4, LUC7L3, LUM, LURAP1L, LYZ, MACF1, MAGEH1, MAL, MAMDC2, MAOA, MAOB, MAP3K8, MARCKS, MCOLN2, MCOLN3, MCUR1, MDFI, MDM4, MEOX2, MFAP4, MGLL, MGST2, MLH3, MLXIP, MME, MMP19, MRPS6, MSRB2, MT1M, MTSS1, MYADM, MYH10, MYO10, MYO1B, N4BP2L2, NABP1, NAV2, NCAM2, NDN, NDNF, NDRG2, NDUFS2, NEBL, NEDD9, NEXN, NFASC, NFKBIA, NHERF2, NKD1, NKD2, NMRK1, NOTCH2, NPNT, NR2F1, NR2F2, NRP1, NRP2, NTNG1, OFD1, OGT, OLFML1, OLFML2A, OLFML3, OMG, ORMDL1, OSBPL9, OSTF1, PAG1, PAPSS2, PDE3B, PDE5A, PDE7A, PDGFRA, PDK4, PDLIM1, PDLIM2, PEAK1, PELO, PEMT, PER1, PER2, PGAP1, PGAP2, PGM3, PHACTR2, PIEZO2, PIK3IP1, PKIG, PKN2, PKNOX2, PLA2G5, PLAGL1, PLEKHF1, PLEKHH2, PLPP3, PLTP, PLXDC2, PLXNA2, PMP22, PNISR, PNRC2, POR, PPM1K, PPP1CB, PPP1R12B, PPP1R14A, PPP1R3C, PRDM6, PRELP, PRG4, PRKG1, PRNP, PTCH1, PTGDS, PTGER1, PTGER4, PTGIR, PTGS2, PTMS, PTPRD, PTPRS, QSOX1, QTRT1, RAPGEF5, RAPH1, RARRES2, RASD1, RASGEF1B, RASL12, RBM6, RBMS3, RCAN1, REEP5, REM1, RERG, RFX2, RGCC, RGN, RGS2, RGS3, RHBDD2, RHEB, RHOJ, RNASE4, ROBO2, ROCK2, RPA2, RRAD, RRAS2, RSPO2, RSPO4, RYR2, S100A4, S1PR1, S1PR2, SAMHD1, SARAF, SAT1, SCARB2, SCGB1A1, SCGB3A1, SCN7A, SEC62, SELENOP, SERINC5, SERPINA1, SERPINA3, SERPINB9, SERPING1, SFTPC, SGCA, SGCD, SGCG, SGIP1, SH3D19, SHISA3, SLC10A3, SLC12A4, SLC19A2, SLC1A5, SLC25A37, SLC29A1, SLC35A1, SLC35E3, SLC38A2, SLC38A5, SLC39A1, SLC39A13, SLC39A4, SLC3A2, SLC40A1, SLC44A1, SLC51B, SLC8B1, SLF2, SLIT2, SLIT3, SMARCD2, SMPD1, SMPDL3A, SNCA, SOCS3, SOD3, SORL1, SPARCL1, SPINT2, SPRY1, SPTBN1, SRGAP1, SRGN, SRSF1, SRSF10, SRSF5, SRSF7, ST8SIA1, STON2, SUN2, SVEP1, SYNE1, SYNGR1, SYNGR2, SYPL1, TACC1, TAF7, TAGLN2, TANC1, TANK, TBC1D2B, TBX2, TCF21, TCIM, TCTN3, TECR, TFPI, TGM2, THBS1, THUMPD1, TIMP3, TLE2, TM2D2, TM2D3, TMBIM4, TMBIM6, TMED4, TMEM108, TMEM119, TMEM120A, TMEM138, TMEM176A, TMEM176B, TMEM205, TMEM37, TMEM47, TMEM59, TMEM9, TMSB4X, TMT1A, TMUB2, TMX2, TNFAIP2, TNFRSF12A, TNFRSF1A, TNRC6B, TNS1, TNS2, TOMM6, TPCN1, TPPP3, TRAPPC5, TRIM47, TRIM56, TRIP10, TRPC6, TSC22D1, TSC22D3, TSPAN3, TSPAN4, TSPAN8, TSPAN9, TSPYL1, TTC14, TTC17, TYROBP, UACA, UCP2, USP53, VAMP2, VAMP8, VAV2, VDAC2, VEGFC, VGLL3, VSTM4, VWA5A, WDR91, WFDC1, WLS, WNT2, WSB1, YIPF6, ZBTB16, ZBTB20, ZBTB38, ZDHHC14, ZEB2, ZFP36, ZFP36L2, ZFTRAF1, ZNF106, ZNF24, ZNF302, ZNF397, ZRANB2, ZSCAN18, ZYX

Column: 12276_2025_1573_MOESM2_ESM.xls-Supplementary_Table_13-Unnamed_25
Genes (42): ADAMTS1, ALDOA, CCL2, CCN1, CD248, CDKN1A, CITED2, DAB2, DCN, EEF1A1, EEF2, EFEMP1, EGR1, EIF3F, EIF3L, EPAS1, GAPDH, HSPB1, IFITM3, IGFBP3, IGFBP5, IGFBP6, KLF6, LBH, LGALS3, LUM, MYL9, NPM1, NREP, PFDN5, RPL10, RPL26, RPL3, RPL6, RPL7, RPS10, SFRP1, TAGLN, TNFRSF11B, TPM2, VAMP5, VIM

Column: 12276_2025_1573_MOESM2_ESM.xls-Supplementary_Table_13-Unnamed_26
Genes (41): ANXA1, ARL2, CCL2, CCN1, CKB, CKS1B, CXCL12, DUT, FLOT1, GAS6, HMGB3, HNRNPA1, HNRNPM, HSP90AA1, HSPB1, ID1, IDH2, KPNA2, LGALS1, LGALS3, MANF, NPM1, PGAM1, PKM, PLAU, PPIA, PRDX1, PSMB1, PSMC3, PTTG1, RPL22L1, SFRP1, SLC25A5, SNRPB, SRSF2, SSBP1, THY1, TK1, TM4SF1, UBE2T, VIM

Column: 12276_2025_1573_MOESM2_ESM.xls-Supplementary_Table_13-Unnamed_27
Genes (28): A1BG, BRI3, CALD1, CAP1, CCDC80, CDC42EP5, COL5A1, COPZ2, DDAH1, ELL2, FRMD6, FTH1, FTL, KCNMA1, METRNL, MMP2, MT-CO2, MXRA7, NICOL1, POLD4, RGS4, RPS29, SEC11C, SERP1, SERPINB2, TMEM147, VEGFB, YIF1A

Column: 12276_2025_1573_MOESM2_ESM.xls-Supplementary_Table_13-Unnamed_28
Genes (30): ARPC2, ARPC5L, AURKA, AURKAIP1, BCL2L12, CLMB, DTYMK, EIF2S2, FABP5, FGF1, GLRX5, GTF3C6, HNRNPH1, LMO4, MIF, MRPL41, MSANTD3, MZT2B, NT5DC2, PODXL, PRC1, PTMA, RANBP1, RHEB, SET, SPATS2L, TMA7, TOP2A, UBALD2, YWHAH

Column: 12276_2025_1573_MOESM2_ESM.xls-Supplementary_Table_13-Unnamed_29
Genes (944): AASDH, ABCA1, ABCA8, ABCA9, ABHD14B, ABI1, ABL2, ACADVL, ACAP2, ADAMTS1, ADAMTS4, ADD1, ADH1B, ADI1, ADIRF, ADM, ADNP, AFF4, AGO2, AIP, AK3, AK6, AKAP12, AKAP8L, AKIRIN1, AKR1B1, AKT1S1, ALDH1A1, ALDH2, ALG13, ALKBH5, AMD1, AMFR, ANAPC5, ANGPTL1, ANKRD10, ANKRD11, ANKRD12, ANKRD17, ANO6, ANXA1, AP3D1, API5, APOD, APOE, APPBP2, APPL1, ARC, ARGLU1, ARHGAP21, ARHGEF25, ARID1B, ARID4A, ARID5B, ARIH1, ARL4D, ARL5A, ARL6IP1, ARL6IP5, ARMCX2, ARMCX3, ARNT, ASAH1, ASPH, ASPN, ATF2, ATF3, ATF4, ATF6, ATG101, ATP6AP1, ATXN3, AZI2, AZIN1, B4GALT3, BAG3, BAMBI, BAZ2B, BBX, BCAP29, BCAS2, BCLAF1, BDH2, BICC1, BIRC2, BLTP1, BMP1, BOC, BOD1L1, BPTF, BRD10, BRD2, BTG1, BTG2, BUD23, C15orf61, C1D, C1GALT1C1, C1R, C1S, C1orf52, C2orf76, C3, C7, CACYBP, CALCOCO2, CAMK2N1, CAPZA2, CAVIN2, CBLN4, CBR1, CBR3, CCDC14, CCDC32, CCDC47, CCDC59, CCDC66, CCDC80, CCDC82, CCL2, CCN1, CCN2, CCN5, CCNDBP1, CCNG1, CCNI, CCNL1, CCNL2, CCS, CCSER2, CD164, CD302, CD46, CD47, CD81, CD83, CDC27, CDC42SE1, CDIPT, CDK2AP2, CDKN1A, CDKN1C, CDKN2AIP, CEBPB, CEBPD, CEBPZ, CEBPZOS, CEMIP2, CENPC, CENPW, CERS2, CERT1, CFAP20, CFD, CFH, CFL2, CHD1, CHD2, CHD9, CHIC2, CHP1, CHRDL1, CIRBP, CITED2, CKB, CKS2, CLCN3, CLDN11, CLK1, CLU, CMC2, CNOT4, COL14A1, COL6A2, COLGALT1, COPRS, COPS4, COPS8, COQ10B, CPE, CPNE3, CPXM1, CPZ, CRABP2, CRBN, CREB1, CREBL2, CREM, CRIM1, CRK, CRTAP, CRYAB, CSAD, CSRNP1, CST3, CTSD, CTSF, CTSL, CWC25, CWF19L2, CXCL12, CXCL14, CXCL2, CXCL3, CYBRD1, CYCS, CYGB, CYP1B1, CYP51A1, DAAM1, DALRD3, DCAF13, DCN, DCP1A, DCTN6, DCUN1D3, DDX3X, DDX46, DDX5, DEGS1, DERL1, DHPS, DHRS3, DHRS7, DHX15, DIMT1, DIS3, DIXDC1, DMAP1, DNAJA1, DNAJA2, DNAJB1, DNAJB14, DNAJB4, DNAJB6, DNAJC3, DNM1L, DNTTIP2, DPM1, DPM3, DPP7, DPT, DPYD, DSE, DST, DSTN, DTWD1, DUSP1, DUSP5, DYNC2LI1, EBF1, ECH1, ECHDC2, ECM2, EFEMP1, EGR1, EGR3, EIF1, EIF1AX, EIF1B, EIF2S3, EIF3E, EIF4A2, EIF4A3, EIF5, ELF2, ELL2, ELN, ELOC, EMP1, EPC1, EPHX1, EPM2AIP1, EPN2, ERGIC2, ERICH1, ERRFI1, ESD, ESF1, ESYT2, ETNK1, EWSR1, EXOC1, F10, F3, FAR1, FAS, FAU, FBLN1, FBLN2, FBLN5, FBXL3, FBXL5, FBXO21, FBXO8, FCGRT, FDPS, FEZ1, FGF7, FHL1, FIBIN, FKBP14, FKBP9, FMC1, FMO2, FNTA, FOS, FOSB, FSTL1, FSTL3, FTL, FUBP3, FXYD1, G0S2, GADD45A, GADD45B, GALNT11, GAMT, GAS6, GATAD1, GATAD2A, GBE1, GBP1, GCC2, GCLM, GEM, GET1, GGNBP2, GGT5, GHITM, GINM1, GLA, GLB1, GLG1, GLI3, GLRX, GLUL, GNAQ, GNB4, GNG12, GNL1, GNPTG, GOLGA2, GOLIM4, GOLPH3, GOPC, GPC3, GPN3, GPNMB, GPRC5A, GPX3, GSN, GSPT1, GSTM3, GSTM5, H1-10, H2AJ, H2AX, H2AZ1, H3-3B, HACD3, HBEGF, HBP1, HECTD1, HERC4, HERPUD1, HEXA, HEXIM1, HIBADH, HIBCH, HLA-E, HNMT, HNRNPA0, HNRNPA1L3, HNRNPA2B1, HNRNPDL, HNRNPH1, HNRNPH3, HNRNPM, HNRNPU, HOMER1, HOXA5, HSD17B11, HSD17B12, HSD17B4, HSP90AA1, HSP90AB1, HSPA1A, HSPA1B, HSPA8, HSPB2, HSPB6, HSPB8, HSPG2, HSPH1, HTRA3, HYCC1, HYI, IAH1, ICAM1, ICAM4, ID2, ID3, ID4, IDH1, IDI1, IER2, IER3, IFRD1, IGF1, IGFBP4, IGFBP7, IL10RB, IL11RA, IL6, INMT, INSIG1, INSR, INTS6, IRF1, IRF2BPL, ITFG1, ITGB1BP1, ITM2A, ITM2B, JUN, JUNB, JUND, KANK2, KAT6B, KCTD20, KDM6B, KDSR, KIAA2013, KIF1B, KIF22, KIRREL1, KLF10, KLF4, KLF5, KLHDC2, KLHL21, KLHL24, KPNA2, KPNA4, KRCC1, KRIT1, KRR1, LAMA4, LAMB2, LAMTOR3, LAPTM4A, LARP6, LASP1, LEPR, LETMD1, LGALS3, LHFPL6, LIMA1, LIPA, LMNA, LONP2, LPP, LRP10, LRRC58, LSP1, LTA4H, LUC7L, LUC7L3, LUM, LYPLAL1, LYRM1, MAFB, MAFF, MAGEH1, MAML2, MAN1A1, MAP1B, MAP1LC3A, MAP1LC3B, MAPKAPK2, MAT2A, MBNL1, MCL1, MCMBP, MDM4, MED13L, MED21, MED29, MEIS1, METRNL, MEX3C, MFAP4, MFGE8, MGMT, MGP, MGST1, MID1IP1, MIDN, MKLN1, MLLT1, MLXIP, MMADHC, MMP2, MNAT1, MOB4, MPC1, MPDZ, MPHOSPH8, MPZL1, MRC2, MRPL32, MRPL42, MRPS6, MT-ND2, MT-ND3, MT1A, MTA1, MTREX, MTRF1L, MVP, MXRA7, MXRA8, MYADM, MYC, MYCBP2, MYLIP, NAA15, NAA38, NAA50, NAB1, NABP1, NAE1, NAF1, NAMPT, NAPG, NCOA3, NCOA7, NCOR1, NCSTN, NDUFA5, NEGR1, NEK1, NEK7, NFAT5, NFE2L2, NFIA, NFIB, NFIL3, NFIX, NFKBIA, NIPSNAP2, NMD3, NOP53, NOP56, NOTCH2, NR1D2, NR2F1, NR3C1, NR4A1, NR4A2, NR4A3, NSD3, NSFL1C, NTAN1, NUDT4, NUP54, NUP58, NXF1, NXT1, OAF, OAT, OAZ1, OCIAD1, OFD1, OGN, OGT, OLFML2B, OLFML3, OMD, ORMDL1, OSBPL1A, OSR2, P4HTM, PABPC1, PAFAH1B1, PAIP2, PAMR1, PAPOLA, PCF11, PCM1, PCMTD1, PCNX4, PCOLCE, PDCL, PDE4C, PDGFD, PDGFRL, PDLIM3, PDZRN3, PEA15, PEG10, PER1, PER2, PEX2, PHLDB2, PINK1, PJA2, PKD2, PKN2, PLA2G2A, PLAC9, PLEKHA3, PLEKHA4, PLK2, PLPP1, PLPP3, PLSCR4, PLTP, PMP22, PNISR, PNPLA2, PNRC1, PODN, POGLUT3, POGZ, POLR1F, POLR1H, POLR2M, PPIG, PPIL4, PPP1CB, PPP1R10, PPP1R12A, PPP1R12B, PPP1R15A, PPP1R15B, PPP1R2, PPP2R2A, PQBP1, PRCC, PRDX1, PRELP, PRKCI, PRKD3, PRNP, PROS1, PRPF40A, PSAP, PSD3, PSIP1, PSMC6, PSMD12, PTGDS, PTGS2, PTP4A1, PTPN13, PTS, PURA, PXN, QKI, QTRT1, R3HDM2, RAB24, RABGGTB, RAMP2, RANGRF, RARA, RASD1, RBBP4, RBBP6, RBBP7, RBM26, RBMS1, RC3H1, RCHY1, REV3L, REXO2, RFK, RGL2, RGS2, RND3, RNF10, RNF11, RNF114, RNF115, RNF130, RNF149, RNF167, RO60, ROCK2, RPA2, RPIA, RRAD, RSPO3, RSRP1, RTN4, RUNX1T1, RUSF1, S100A13, S100A4, SAFB, SAFB2, SAMHD1, SAP18, SAR1A, SAT1, SAT2, SBDS, SBNO1, SCAF11, SCAMP1, SCPEP1, SCRG1, SDCBP, SDHA, SEC63, SELENBP1, SELENOK, SELENOP, SELENOT, SEMA3C, SENP5, SEPHS2, SEPTIN10, SERINC3, SERPINE2, SERPINF1, SERPING1, SERTAD1, SETD7, SF3B1, SFPQ, SFRP1, SFSWAP, SGCE, SGK1, SIAH2, SIRT1, SIRT2, SKAP2, SKIL, SKP1, SLC19A2, SLC25A37, SLC25A44, SLC2A3, SLC30A1, SLC30A7, SLC37A3, SLC38A2, SLC3A2, SLC41A3, SLC71A2, SLIT3, SMAD3, SMAD5, SMARCA1, SMARCA5, SMCHD1, SMIM14, SMOC2, SMPDL3A, SMU1, SNAI1, SNAPC1, SNAPC2, SNRPN, SNX21, SNX5, SOCS3, SOD1, SOD2, SOD3, SON, SP3, SPARCL1, SPOP, SPPL2A, SPPL3, SPSB3, SPTAN1, SQSTM1, SRGAP1, SRGAP2C, SRP54, SRPX, SRSF1, SRSF2, SRSF3, SSBP3, SSPN, ST3GAL5, STAG2, STARD7, STEAP2, STK3, STK38, STRN3, STX12, SUCLG2, SUCO, SUGT1, SULT1A1, SUN2, SVEP1, SYNC, SYNE1, SYNGR1, TAF1D, TANK, TATDN1, TBC1D23, TBL1XR1, TBPL1, TCEA1, TCEA2, TERF1, TERF2IP, TFAM, TFDP1, TFPI, THAP2, THBS1, THOC2, TIMP2, TIPARP, TLE5, TLK1, TLNRD1, TM9SF2, TMBIM1, TMED4, TMEM106B, TMEM106C, TMEM128, TMEM14A, TMEM176A, TMEM176B, TMEM237, TMEM245, TMEM41B, TMEM43, TMEM47, TMEM50A, TMEM59, TMEM87A, TMEM91, TMT1A, TMX3, TNFSF14, TOB1, TOB2, TPST1, TRAM2, TRIM13, TRIM22, TRIM56, TSC22D2, TSHZ2, TSPAN4, TTC17, TTC19, TUBA1A, TUBA1B, TUBB4B, TULP3, TUT4, TXNIP, UACA, UAP1, UBA5, UBB, UBC, UBE2A, UBE2D1, UBE2G1, UBE2N, UBE2S, UBE3A, UBQLN1, UBR5, UGCG, UGDH, UPF2, UQCRC2, UROD, USP1, USP15, USP33, USP34, USP53, USP8, UTRN, VAT1, VCL, VDAC3, VMA22, VMP1, VPS13C, VPS26A, VPS29, VPS51, VSIR, WAPL, WASF2, WASHC4, WBP2, WDR26, WDR45B, WDR74, WIPI2, WSB1, WTAP, XBP1, XPO1, YBX3, YIPF4, YIPF6, YTHDF2, YWHAG, YY1, ZBTB38, ZBTB44, ZC2HC1A, ZC3H12A, ZC3HAV1, ZCCHC24, ZDHHC7, ZFAND5, ZFC3H1, ZFP36, ZFP36L1, ZFP36L2, ZFX, ZMIZ1, ZMYM2, ZNF207, ZNF267, ZNF281, ZNF292, ZNF302, ZNF331, ZNF622
